Paper: PMC7904997
Gene lists read by software from the paper's tables and supplementary files (Rummagene). Names were converted to human gene symbols, whatever the organism studied; row order is not kept.

Column: 40348_2021_112_MOESM1_ESM.docx-0-Gene
Caption: be explained by one of > 50 rare monogenic forms of CAKUT (Supplemental Table **1**)  Additional file 1: Supplemental Table 1. 50 genes that represent monogenic causes/candidate genes of “isolated” CAKUT in humans
Genes (49): CHRM3, GFRA1, TBX6, SIX5, UPK3A, AGTR1, ANOS1, DSTYK, AGT, SOX17, HOXA11, SIX2, WNT4, CRKL, GRIP1, TRAP1, PAX2, ACE, VWA2, TNXB, SALL1, FGF20, TBC1D1, ZMYM2, BNC2, FOXC1, CHD1L, HPSE2, UMOD, GREB1L, PBX1, FREM2, ITGA8, SLIT2, BMP4, RET, COL4A1, HNF1B, TBX18, ROBO2, FREM1, REN, SON, MUC1, EYA1, SRGAP1, NRIP1, FRAS1, GATA3
